Paper: PMC9793088
Gene lists read by software from the paper's tables and supplementary files (Rummagene). Names were converted to human gene symbols, whatever the organism studied; row order is not kept.

Column: Table_4.xlsx-targets-IGF2BP3
Caption: genes using m6A2Target. IGF2BP3 and YTHDC2 had 287 predicted gene targets in total ( **Supplementary Table 4**)  The gene targets of IGF2BP3 and YTHDC2  Click here for additional data file
Genes (15): CCND1 CD274 CDK4 COL6A1 EIF4EBP2 FN1 FSCN1 HDAC4 LAMA5 MARCKSL1 MYC PDK4 TK1 TMBIM6 VEGFA

Column: Table_4.xlsx-targets-Unnamed_1
Caption: genes using m6A2Target. IGF2BP3 and YTHDC2 had 287 predicted gene targets in total ( **Supplementary Table 4**)  The gene targets of IGF2BP3 and YTHDC2  Click here for additional data file
Genes (187): ACTB AGTPBP1 ANKRD10 ANP32B APMAP ASPM ATG5 ATXN10 BCAS2 C10orf88 CA2 CAMK1 CBS CCDC86 CCNA2 CCNB1 CCNH CCT7 CD2AP CDK1 CENPU CHCHD2 CKB CKS2 CMC4 COX7C CPE CSE1L DCP2 DCXR DEK DEXI DHX29 DICER1 DLGAP5 DTL EEF1A1 EEF2 EID1 EIF1 EIF3E EIF3L EIF4B EIF5 ESD FCHSD2 FEM1B GLO1 GNG10 GOLIM4 GOLT1B GPR171 GPX4 H1-3 H1-4 H2AC15 H2AC25 H2AC4 H2AC6 H2AZ1 H2BC13 H2BC5 H3C2 H4C1 HLA-C HMGB3 HNRNPA2B1 HNRNPU HSP90AB1 HSPD1 HTATSF1 IARS2 ID2 IL6ST IMPDH2 ITM2B JAK2 KHDRBS1 KIF15 LDHB MACO1 MACROD1 MAPRE1 MARCKSL1 MAT2A MCM3 MCM6 MGAT2 MORF4L2 MPHOSPH6 MRPL15 MTDH MTHFD2 MYH10 NBAS NBN NCAPG NCAPH NDUFB4 NDUFB6 NDUFC1 NHP2 NNT NPM1 NUCKS1 NUCLEOLIN NUDT11 NUP107 OFD1 PCNA PCNP PDIA4 PGRMC1 PLGRKT PLS3 POLR2I PPP6C PSPC1 RAD51AP1 RFC3 RPL10A RPL11 RPL12 RPL15 RPL18 RPL19 RPL22 RPL23A RPL24 RPL29 RPL3 RPL30 RPL31 RPL32 RPL34 RPL35A RPL36 RPL39 RPL41 RPL6 RPL7 RPL8 RPL9 RPLP0 RPN2 RPS10 RPS12 RPS15 RPS16 RPS17 RPS21 RPS23 RPS24 RPS28 RPS3 RPS5 RPS6 RPS8 RPS9 SHLD2 SKIC3 SMARCA5 SMC1A SMC2 SMC4 SMS SNRPD2 SNRPE SRM SSB SSRP1 ST13 STOML2 TAF11 TBCA TFAM TOMM20 TOP2A TPX2 TUBA1B TUBB TYMS U2SURP UBC UCHL1 VWA8 YBX1

Column: Table_4.xlsx-targets-YTHDC2
Caption: genes using m6A2Target. IGF2BP3 and YTHDC2 had 287 predicted gene targets in total ( **Supplementary Table 4**)  The gene targets of IGF2BP3 and YTHDC2  Click here for additional data file
Genes (9): CCNA2 CYLD HIF1A HOXA13 NFKB1 SLC3A2 SLC7A11 TET2 XRN1

Column: Table_4.xlsx-targets-Unnamed_3
Caption: genes using m6A2Target. IGF2BP3 and YTHDC2 had 287 predicted gene targets in total ( **Supplementary Table 4**)  The gene targets of IGF2BP3 and YTHDC2  Click here for additional data file
Genes (77): ADAM28 ADAP1 AHR ALCAM ANG ARFGEF1 ATP4A ATP5PF BDNF BTN3A2 C7 CBFA2T2 CCND3 CCNH CES2 DEK DHCR7 DLG2 DPP8 DUSP6 EGF FAM184A FER FNDC3A FOSB FOXC1 FRMD4B FUT6 GABARAPL1 GCA GCNT1 GPRASP1 GSE1 ID4 IRF7 ITGA2 KANK1 KDM2A KDR LSM3 MC3R MELK MMD NAGK NCBP2 OR1F1 PAK2 PCDH9 PDE3A PDXK PNRC1 PPEF2 PTN RHBDL1 RNF44 RPS24 SAP30 SEMA6D SMARCC2 SOX9 SPAG1 SRSF6 ST3GAL2 TAF1 TCP11L1 TLE4 TNS3 TPD52 TRIM8 TRPM6 UGGT2 USP4 VAPA XPO1 ZNF184 ZNF692 ZNF84

Column: Table_3.xlsx-selected_genes-Random_forest
Caption: random forest optimization using Boruta, LASSO, XGBoost and logistic regression ( Figure 3A ; **Supplementary Table 3**)  The selected genes in different machine learning methods  Click here for additional data file
Genes (14): ELAVL1 FTO HNRNPA2B1 HNRNPC IGF2BP3 LRPPRC METTL3 RBM15 RBM15B WTAP YTHDC2 YTHDF1 YTHDF2 ZC3H13

Column: Table_3.xlsx-selected_genes-Unnamed_2
Genes (11): ELAVL1 FTO HNRNPA2B1 IGF2BP2 IGF2BP3 METTL3 RBM15 WTAP YTHDC1 YTHDC2 ZC3H13

Column: Table_3.xlsx-selected_genes-Logistic
Genes (13): CBLL1 FMR1 FTO HNRNPA2B1 IGF2BP3 LRPPRC METTL3 RBM15 RBM15B YTHDC1 YTHDC2 YTHDF2 YTHDF3

Column: Table_3.xlsx-selected_genes-XGBoost
Genes (5): FTO IGF2BP3 METTL3 WTAP YTHDC2
